Paper: PMC7062854 (part 2 of 2)
Source: Rummagene, which extracts columns of genes from supplementary tables. Genes are given as human symbols even where the study used another organism, and not in the table's order.

Column: 41467_2020_15003_MOESM8_ESM.xlsx-RI-Gene_Symbol
Caption: Supplementary Data 5
Genes (2431): NUP85, DPH1, XPOT, ABHD16A, ELAC2, PTGES2, NAA10, POP5, TMEM218, CPLANE1, NPIPA1, VPS13D, ACP2, RPS28, CDCA7, RC3H2, ANKRD36B, KRTCAP2, SLC41A3, ALDH3A2, GORASP1, PLCD4, COMMD3, RGS12, AP3B2, YIF1A, ROBO3, TMEM79, GAPDH, CLCN3, CEP83, DNASE1, CPT1B, SLFN13, ACTR10, MAGED2, RBM33, SPACA6, RPL13A, PLXNB1, HGS, GRK2, BRMS1, ISYNA1, PER1, DMAC2, EXOSC8, RNF220, FLNA, C1orf174, AVIL, TRNAU1AP, SAMD8, ALKBH2, SLC44A2, PLEKHA1, METTL17, TBK1, DUSP28, CDCA5, MCF2L2, VWA7, MBD6, BLTP2, TACO1, MOGS, ELMO2, NCK1, TMEM191C, BRD1, RPS6KL1, MRRF, CHMP2A, CNBP, SMAD3, DDX39A, TMEM147, EIF4G1, LIN37, HINT2, PNPLA6, MKRN1, BAP1, KANSL2, EXOSC10, CALB1, ABCC10, NUMA1, BPHL, RPL30, BECN1, BTN3A2, CELF2, CCER2, TIMELESS, ZKSCAN1, TTC8, ACVR2B, CCDC107, CCNB2, MTX1, LEMD3, SLC39A9, CD274, FXYD3, USP20, EIF5, MYO7A, CEP164, DHRS2, DMKN, IRF5, SIRT6, ZNF517, PDGFC, GAS2L1, PXDN, SLC22A5, CHD2, IFFO1, PLEKHN1, PRMT2, TYROBP, CCHCR1, ESYT3, VMA12, PPIL2, PSMD2, ALS2CL, PCCB, CARD19, TNK1, OLFML3, MLX, BDH2, STK31, C9orf72, PIGO, NDUFB10, RCHY1, CBS, RAB11FIP1, MIB2, POLD1, MSTO1, EED, CREBZF, PDHB, RGS11, TPPP3, CD22, TOGARAM2, DCUN1D4, CRIP2, TMEM141, ARHGAP27, RNPEPL1, WDR46, PLK3, YIF1B, CYB5R5, HNRNPA1, HMGA1, USP21, C1orf159, PGAP1, TMX2, CDC23, TLE2, CCDC150, NECAB3, CXCL3, RELL2, PILRB, DDR1, RBCK1, SEPTIN5, OSBPL7, BAIAP3, PHPT1, RPL13, USP14, C2CD2L, CTSW, TMEM91, PWP2, ITGA2B, MTUS1, FES, MAP2K7, KLHDC2, NEIL1, CYP4F2, AASS, DZIP3, BAX, DHRS1, FAM9B, PSME1, GSTP1, C14orf93, PCYT2, ADAMTS10, EFCAB7, RSKR, FDX2, SMOX, RELB, USP16, NUCLEOLIN, OGFOD2, MED23, SMYD2, CSF1, STEAP2, FGG, DDX24, ARHGEF18, SCNN1D, ARFGEF1, TSPAN31, MTMR1, NSMF, RPP30, NPC1, IFT122, ZSCAN25, CEP95, CD82, TAF15, MYD88, CYB5D1, CAPN1, BEST1, ACRV1, TRIM28, GBP1, POLR1C, HSP90B1, KDM5D, RBM6, LMF2, FBL, NDUFA10, CDK4, UNC13D, CTC1, ZNF655, TASOR2, AMBRA1, MFSD2B, FUS, DYNC1LI1, ZNF691, IRF3, ZMYM2, PLPBP, CAPRIN2, UGP2, TMEM161A, CLPTM1L, NUP54, WDR81, SSR2, ARMC10, DDX55, SNX17, CIRBP, ARL2, RIN3, MICALL2, PKD1, NF2, SCHIP1, PRRC2A, POMZP3, TBCA, ZNF76, PABPC1, OSGEP, PCNX2, NAGK, MRPL20, POLR2J3, MAT2B, RABGGTB, TNFRSF25, TONSL, CDC40, CTPS1, ZNF7, SUPT6H, WDR6, CSNK1D, TMEM138, PPM1F, TNFRSF14, NF1, NMT2, SSBP4, MYO18A, NFKBID, SRSF5, PPIE, ARRDC1, TEPSIN, LDAF1, AXIN1, ARHGAP26, MECR, RNF19A, HDAC10, SUN2, YPEL4, RUSC1, GIGYF1, PARP9, UNC50, ZDHHC4, PTPRS, GRB7, PPFIA4, TSPAN4, FDXR, STX18, GLG1, CCDC74A, CD72, TRPV6, GLYCTK, RABL6, SLC25A3, DNAJC2, SLC3A2, CARM1, SH3BP2, U2AF1L4, CACNA1G, PNPLA7, TM7SF2, RPS11, ANKMY1, CDC45, RPS27, NCKAP5L, SHFL, SYMPK, NSUN5, CDCA3, SOD2, PIDD1, VPS13B, SMPD4, MYO9B, KRT18, GIT1, SLC35H1, CFAP65, INTS15, EIF3D, RPS21, TP53, PRMT5, HSF1, AQP3, SREBF1, ILKAP, FAM131B, BOC, PTPN21, CNST, QKI, CCDC120, BRPF1, TPM3, SPHK1, RPS27A, CYB5R1, SLC25A35, CDC16, ZDHHC5, MOB2, B3GAT1, LGALS4, SEC13, PRX, WDR19, ZNF598, SUSD2, MAF1, SUPT7L, CARS1, KLF8, NCF4, SPEG, RNF126, KAT8, TNRC6A, POMT2, CALM3, HTT, LST1, LY6K, RAB24, SCN2A, DCLRE1B, ETHE1, P4HA2, QRICH1, CTSF, CD276, PSMD11, IFI30, ST7L, ZC3H18, MCM7, RANBP3, GDI2, DGKZ, EIF2B5, HLA-DMA, SNRNP25, ATPAF2, GTPBP4, FIBP, APBB1, ATP6V0B, PPOX, GPATCH4, NOL6, PNPLA2, TCAIM, FAM241B, ARHGAP23, PRODH2, RGS2, MAT2A, POLR3C, ASTN2, P3H1, CCDC183, ACAD11, TTC19, PPP1R8, WDR70, ATOSB, RNF181, POLK, TDRP, CCDC24, HID1, ZBTB10, PHAF1, HYOU1, CYP51A1, HELLS, RPLP1, SPATA20, ZNF419, ACD, SLC29A1, BTNL9, TRAPPC2L, LRRC57, TJAP1, AZU1, PDIA2, ZNF3, MCMDC2, TFAP2A, CHID1, DBNL, RGL2, WBP1, RELA, ACBD4, SAFB, UNC93B1, C1D, NDUFV1, ELMOD3, RSRP1, NUP160, PRIM1, SORBS3, NPTX1, DALRD3, NMRAL1, PDCD6, MCRS1, C1QTNF12, NPHP1, LARP1B, ALKBH6, STRA6, SLC37A2, MFN1, NKTR, ZC3H14, DHX57, FNBP1L, GALT, KMT2C, RASAL1, ADGRD1, SETD5, INTS11, USF2, ITIH4, HAUS7, FAM133B, ZNF300, UROD, ARHGAP4, PARP1, MAGIX, ITPRID2, NOC3L, CLIC3, B4GALT3, MED12, NOP53, ISCU, RPS15, SEPTIN3, TPM1, XRCC1, TBC1D3, ZNF74, DXO, SELENOS, NT5C, RHBG, MFSD2A, ADCY3, STK16, UBXN1, RPL37A, ILF2, SPTAN1, RNF123, RECQL, TSNAXIP1, PIP4P1, TMEM222, RASSF4, HCFC1, CNNM3, CUTA, ANKRD13B, TAF1D, C1orf35, SLC25A39, TM4SF1, NPR2, NLRC5, PDE4DIP, KATNBL1, NLRP1, SLC22A23, SMTN, ABHD11, RPL10, PLCD1, POT1, TSEN2, ZSWIM8, TRAPPC6B, VWCE, CLEC16A, BRD3OS, DENND4C, CD164, RTF2, TTC31, WAC, CYTH2, L3MBTL1, OBSL1, HPN, MAN2C1, CPT1C, ZNF653, SREK1, BCKDHA, UNC45A, NAALAD2, BIRC3, FTSJ1, THOC1, FAM50A, SYTL1, SSX2IP, COL9A2, THAP7, COL20A1, MCOLN1, CETN2, TMEM120A, MED16, RPL4, IFT172, ATP5F1D, CASP1, GNG5, SMARCC2, CD55, PLCB2, STRN4, STAG3, CUEDC1, TMEM234, REC8, PIANP, DGCR2, ILK, ETV4, P4HTM, HLA-C, SUOX, ARF1, COPS6, ZNF692, DLG5, ZNF266, ARAP3, FNDC4, PDPR, LILRB5, TCF4, MDP1, CARD9, CLCN7, NDUFS3, CPNE2, LIG3, AKR1C1, ARHGAP35, TMEM52, KDM3A, PHF12, CLN3, NOL12, MAPK12, GTPBP3, CYP4F12, KRI1, GPX4, RBM8A, RAD54L2, NUDT16, PICK1, HMG20B, DDX56, KIZ, USP42, PRPF40B, ACAD9, HCN3, CCDC17, OCIAD2, DDX11, HLA-A, NDEL1, COPS3, TAF6, ANXA6, CDH16, HEXD, SEPTIN7, TRIM33, PI4KA, CARMIL3, ALDH16A1, KLC2, DHX38, ARHGEF16, NUP88, UHMK1, EFHC1, BCO2, YJU2B, TMTC4, LZTR1, MRPS22, E4F1, SPIN2B, TMEM94, ZFC3H1, ADAMTS7, SCARB1, SSH3, APEX1, PRKAG1, MED22, CYRIB, COPS5, PPP1R12C, SGK1, NKIRAS2, NME4, TIMM21, CKAP2L, NME3, MSLN, BCL3, ARHGDIA, ZBTB17, GPD2, UCK1, EIF2A, CDIPT, PCK2, SRA1, WWP2, ZMIZ2, PHF19, DUS1L, NR2C2, CREB3, DCTN3, SLU7, ABCD4, POLE3, ARL16, ERBB3, AGER, TROAP, CD164L2, REPS1, DENND6B, PLAGL1, HDGFL2, CCDC88A, TGOLN2, AHCY, DPP3, PDXDC1, PLOD3, SLC25A11, SF1, SELENBP1, COP1, IFT140, LSR, RAPGEF3, ARHGAP21, CREB3L4, BMI1, NFKBIA, SETMAR, DCAF13, SLC7A6, THOC5, FN1, DCAF7, TFAP4, GRM2, ZDHHC13, N4BP2L2, NCKIPSD, CAMKV, PINK1, OSCAR, UCKL1, SLC75A1, STAB1, TUBA4A, ARFGAP1, GPATCH2L, NSMCE1, NELFCD, NGLY1, S100A13, INTS6, FTH1, DLG1, VDAC2, ESPL1, PABPC4, RBM25, SLC4A11, IBTK, ZNF446, NECAP1, RPS6KB1, DCTN1, CDC37, PTK7, USP15, DRG2, SOCS2, NARS1, DAP3, CCNL2, CD151, FXR1, SEC14L2, MPDU1, UBE2T, USE1, PCBP4, RBM3, TM4SF5, HARS1, IMP4, RBM45, ITGB6, RSRC2, CHORDC1, DYNC1H1, SPSB3, DENND5A, PPP2R2A, PSRC1, A1BG, FRMD5, NECAP2, TCEA2, ANKRD13D, TMEM80, PTPN6, RIPOR1, KAZN, SIGMAR1, TCF25, ARL6IP4, TUBA1B, RFC5, SLC17A3, ATXN2L, IQSEC2, DYNC1I2, ZG16B, PKD1L2, CYP27B1, ILF3, ZYX, CCDC57, PSMC4, BSDC1, SLC5A6, RBMX, ZNF286A, CCNP, SLC27A1, RPL18, NFE2L1, SPAG8, RNF207, FSCN2, CEP170, GMIP, POR, UAP1L1, LTBR, PLA2G4B, AP3D1, NID2, PNPT1, QTRT1, NISCH, HMBS, GLB1L3, FZR1, CLK3, CPNE3, RPS15A, PNP, NOMO1, B4GALNT4, ERBB2, RAD9A, EIF2AK4, PREB, UFD1, SLC37A4, PA2G4, CUL9, SLC52A2, MEN1, PSMC3IP, MIIP, MLXIPL, EPB41L2, ACTG1, TINF2, LPCAT4, ADA, TNS1, RETREG2, SMIM43, PPP2R1B, ZNF275, MAP3K1, CTU2, SNCB, TCF21, TCF7, TIMCC, ANO9, IDH3G, CLUH, ERCC2, GET4, GOLGA8B, MROH1, SEC24C, PRODH, ASPSCR1, CCDC157, CENPT, HERC5, PSMB10, CRELD1, STX4, SKIL, TSLIG3C, SETDB1, HHLA2, DVL3, HAUS5, TRIM66, TRPM4, POGLUT2, PHB2, KLRK1, C6orf136, EIF1, KDM5C, SFI1, SLC25A30, RNF213, MLXIP, BRD9, MST1, COMMD7, CRTC2, GSAP, PHF7, SLC52A3, CIBAR1, DDX18, ATP5MC1, SUN1, C8G, ZSWIM7, EXOC7, CLU, ACTMAP, LRCH4, CDK11A, ABHD17A, STMN1, TMEM98, ADGRB2, ADAMTS1, PTCD3, HSD11B1L, ALAD, FZD6, RHOT2, MMS22L, NR2C1, CHRNB1, TINAGL1, DRC4, IDH3B, PITRM1, NUDT8, CACNB3, ALDOA, DTX3, ASXL1, HNRNPD, SLC52A1, PIK3CD, B2M, SPAG4, GRSF1, TRA2A, KLHL21, NAGPA, ELF3, ACTB, ANXA4, SLC25A14, SHPRH, CDCA2, PPIA, EML2, IQCK, HSH2D, TCEAL4, ERI1, NEMF, SH2D3A, ADCY6, TNFAIP2, USP5, TNFRSF10B, RALGDS, TCOF1, MMAB, MBD1, ELP5, CXorf38, HMGN1, SELENOM, LGALS9C, SSB, EML6, CERS2, NABP2, MICU2, YBX2, CNTROB, MDGA1, LCK, MRPS7, PNKP, EEF2KMT, NSMAF, COPG1, DPAGT1, ANKZF1, SRSF1, TMEM41B, SDC3, STX16, CDC42SE1, CCDC159, RPS9, E2F4, YBX3, PTTG1, BCKDK, DNMT1, TMEM259, ABCG1, PTCH1, PSMD4, CFAP69, SLC10A3, ZNF333, RAB3IP, LRRC41, RPL28, MAPK8IP3, MAGOHB, WDR74, CAMK2B, MRPL52, BRD2, PRDM5, H3-3B, SYT8, CRACR2B, KRIT1, RPL8, TMEM33, MOSPD3, WHR1, LONP1, ENO2, LZTS3, CYP4V2, UCHL1, STIL, EPS8L1, PORCN, CDK2, ERCC3, SBF1, FLT4, NONO, NAPEPLD, RPL18A, KCP, SNRPA1, MOK, SBNO2, NCAPG2, PPP1R16A, EBF4, GFUS, CAPN12, SRSF7, PODXL, LMNTD2, MMP11, ANXA5, NIT1, ZGPAT, EIF3B, SEMA3B, ZNF232, CCT6B, UBE2V1, NAA25, MED15, MAP7D1, PISD, ARHGAP33, TMED9, TKFC, CFAP410, COL7A1, INTS6L, DENND4B, TRPT1, CRHR1, EMG1, SHISA5, IL11RA, RNF25, LGI4, ADAM8, ADCK5, CCDC14, TYMP, SIDT2, EXOC3, HLA-F, MTA1, USP11, SAMD9L, PRPF39, RMP64, TMEM184A, LIMS2, BHLHE40, BTF3, SPATA7, DNAJB12, GRINA, MZF1, LYPD3, PBXIP1, PMM1, AP1G2, GPT, ZFPL1, MRPL4, MAP4K1, GGA2, CAMKK1, FANK1, ZNF711, CPSF7, METTL4, DDX39B, L3MBTL2, KLHL35, NEK9, TLN2, SCAMP2, NEDD1, NAPA, RPL31, ARL8A, WDTC1, SLC4A2, SLC6A9, ATXN7L2, FLII, PSME2, CD79A, LTC4S, TFR2, MRPS18A, INTS3, HDAC3, KRT15, NOL3, ITGB4, MTF2, IDH3A, EPN3, SYNM, HSPG2, RPL14, NELL2, RNH1, ANKRD52, GAK, THOC6, FYCO1, FAAH, RPS7, UQCRQ, DHPS, POMT1, WDR11, CYP3A5, SPRYD3, SMARCE1, PTPRM, FAHD2A, POLR2I, SCLY, SMC4, CTSA, PKD2, RHBDF1, ACTR1B, FBXO8, RBM41, SULF2, VPS51, OGG1, CHD4, TRIM6, FHIP2B, CSF3, SAP30BP, PLEKHG4, HSF4, TSPYL2, IKBKB, ANKHD1-EIF4EBP3, TNFRSF4, FGFR1, CACNA2D3, AMT, STRIP1, POLL, ARAP1, UBXN4, TUBGCP6, LIME1, CELSR2, DRC3, OVGP1, CREBRF, STAT6, LRP1, DNAJC4, RPL38, SRP14, R3HDM4, HSPE1, BCL2L11, INVS, WRAP53, RASSF7, MED13L, COX4I1, MYH7B, PIGV, TFPI, LUC7L, WDR45, TSPAN17, MXRA8, KAT6B, AKR1C2, LLGL2, RANGRF, RIOK1, SFT2D1, HTRA2, RPRD1A, DDIT3, RPS4X, TTC23, IRAK1, ITGAX, OS9, ZMYM5, CFAP119, SLC12A4, PSMA4, HAT1, DHRS13, HLA-DOB, WDR24, NUDT22, ACCS, NIP7, PRRT3, GGNBP2, PCBP2, ITGA5, DDX27, CLK1, GUK1, SLC2A11, ICOSLG, ARF5, PRC1, PFAS, ZNF12, RPL3, MTA2, PCDHA13, BBS1, PDZD7, AKNA, PSMC5, TECR, LSS, MSL1, XPO1, MSRB1, COQ10A, DDX5, PIGQ, CC2D1B, CAD, ECSIT, PQBP1, THBS1, EDC4, GMPPA, TGFBI, ZNF34, MCM9, ECHDC2, HSDL1, COL9A3, BCS1L, BRAT1, HDLBP, MIF4GD, HDAC7, LLGL1, FAM86B1, PREX1, PAN2, GNB2, TMEM150A, EFTUD2, DVL2, DENND2B, SKIC3, ZNF317, FLNB, ANAPC5, LTA4H, ATP11A, CWC25, OST4, GRIP2, MRPL2, COQ8A, DDX52, WDR62, CD46, NEK8, PRP4K, RAB26, RABGGTA, ATG4B, FAM174C, RHPN1, EFCAB12, RPS20, CYP1A1, CSAG1, CCDC88B, HECTD3, TSPAN1, CNOT3, GSS, GADD45B, KLHDC4, RPAIN, WDR55, TUBB6, DNAI7, TLE5, SLC43A2, EIF2B4, F12, ITSN2, TPRN, UBE2D3, CCDC180, ABTB1, MAEA, OPLAH, EWSR1, STXBP2, PSMD13, CCNK, DPH7, SSRP1, ABCC5, KANK1, MLF2, RHOC, TRIP6, DUS3L, SSR4, VASH2, ITGA3, TAF9B, IFRD2, RMC1, TMEM106A, PRKCSH, TGFB1I1, SCARF1, MBTD1, EIF4A1, TAB3, ADARB1, HERPUD2, NPAS2, RRAS, ALDH3B1, TRO, HMGN2, PCSK4, MYO15B, CHD9, DYRK1B, MYOT, ASZ1, LYSMD4, GOLGA2, CASP2, GNPTG, TRIM22, GGA3, SRPK3, SLAIN2, CIMAP3, CLK4, JUP, DPEP1, SPOCD1, PHF6, GPC1, BMAL1, INO80E, DGAT1, CIZ1, PEAR1, NOTUM, B4GALNT3, WDR90, MANBA, LGALS1, DDX51, PHKG2, DDX3Y, PTP4A3, U2AF1, DBF4B, SETD4, GPAA1, TMEM25, HOOK2, SLC38A7, IL17RC, PLEKHG3, B9D1, DSN1, RPAP1, FBXW5, SAMD4A, SLC20A1, GTF2H2C, ABCB6, GCDH, DYNLL1, DRAP1, TRIP10, RAB34, EIF5A, HDAC6, PAXX, MAU2, MEGF6, TNNT2, SERAC1, SLC25A45, IFI16, DNM1, DPP9, DFFB, TRAF5, LRRC46, CENPV, LDLRAP1, SZT2, NADSYN1, TNS3, PPP5C, LPCAT3, MAD2L2, NUDT5, ANKRD11, C21orf58, HARS2, TATDN1, CLEC2D, IL17RB, ARHGEF40, NCOR2, KLF6, ADD1, POFUT2, JMJD7-PLA2G4B, NUDT17, ATG16L2, RRP12, PTGR2, AQR, ZFAND2B, PLD2, DCXR, FADS3, SRRM2, IRF7, SH3TC1, ITFG2, COX7C, HPD, DAPK1, SEMA4B, CFAP298, RFNG, POLM, STOML2, DNAH1, SYNE3, HEMK2, CLTCL1, ZFYVE19, FXYD1, TMEM132A, NTRK1, POU5F1, AKAP8L, TUBGCP4, TRMT6, CACNA2D2, WDR12, CARS2, DEF8, PACS2, CAPN10, NCAPD2, PIEZO1, TRMU, GMPR2, HNRNPH1, ABCA2, MRPL55, DPY19L3, PSMB8, TRMT112, ADHFE1, DPF1, GGH, ALPK1, EIF4A2, ECH1, PLPPR3, CCDC28B, NUP35, GBA2, F11R, LIMD2, NT5DC2, SCYL1, ELOVL1, MACF1, ZNF213, CCDC74B, TMEM208, SLC25A1, BDNF, DDX41, AMDHD2, ADAM10, DMTN, MAN2B1, VPS28, RAD52, NLK, EDAR, TSLIG2, RWDD2B, ATP2A3, NACA, CEP350, PRR5, CAPG, UQCRC1, CANT1, NR2C2AP, DENND1C, PRPF31, FANCI, NT5C3B, ZBTB21, P2RX6, MED8, ALDH4A1, MRNIP, CDK5RAP3, KRT80, PROSER3, VILL, DNHD1, PSMB9, ECI2, LZTFL1, COASY, SLX4, ADM, PGAP3, BCLAF1, TTC21A, RPS3, OTUD5, GRHL1, P2RX2, TTLL3, GSTK1, IQGAP3, IL32, XAB2, HNRNPC, GLT8D1, ARHGEF4, ZNF438, HAX1, FAABTP, CCNDBP1, TSSC4, HACL2, TPCN1, TBC1D20, IZUMO4, PCIF1, DEDD, BAZ2A, HNRNPM, UBE2Q1, CTDNEP1, RBM19, LDAH, NRBP2, NCF1, MPV17, RINL, DERL2, EGFL8, RPS18, GABARAPL1, PHF1, DDAH2, NKAPD1, AKT2, HEXA, MARF1, TRIM45, ARHGEF1, AKR1B1, UBA52, RPL12, ACAA1, MAPK7, PKN1, CHRD, BTBD19, CROCC, TAP1, SGSM2, LDHD, RAP1GAP, SLC35B1, FBXW10B, SYCP3, USP34, RPS2, FMNL1, RPGR, CSTPP1, PDCD2L, RPL10A, PTPN18, STING1, MTG1, ZNF181, C1R, TRMT13, GON4L, ANKS3, MROH6, RPS6KB2, GREP1, METTL25B, DHX8, VIM, NAA40, SCEL, ATP6V1B2, RPSA, DECR2, PLPP5, TRAPPC11, NOP2, POMGNT1, IMPDH1, TUBA1A, DNAJB2, NGDN, PTPRF, CRIP1, IDI1, MAPKBP1, MYL3, PHF20L1, SASS6, UPF1, TRIM31, CSNK1G2, PAQR6, DOCK6, RGP1, EPCAM, KIAA1671, UBQLN1, TRAPPC13, TIMM17B, H2AZ1, VPS37A, ARPC3, SPEF2, DLG3, MICAL2, NAGA, FASTK, TBC1D25, ZFAND1, AP5Z1, EIF6, NPY1R, PMEL, SIPA1L1, RAB4B, PLEKHG5, PLEKHH2, FLOT1, TTC14, ACADVL, EGLN2, FAM135A, DDX46, RPL17, ABCA7, MANSC1, TRPM7, CDK20, MPPE1, ATP13A2, TBL3, PNCK, ZNF383, RPS6KC1, OSGEPL1, HRAS, RAD51D, DGCR8, HIP1R, CELSR3, GPS2, HFE, RNF214, CKB, RAB37, PIN1, TOPBP1, MTMR11, STAT2, ATR, JTB, GATD3, ZBED11, DPP7, COG4, TOX4, STK11, CCS, CCDC78, WRAP73, EIF3G, MITD1, GNL3, CSK, KCNN4, PELP1, MAP1LC3A, ZSCAN31, IPO4, MCM3AP, HDGF, SAT2, KLK2, ORMDL1, SF3B1, CD36, ANAPC4, MCAM, TMEM116, KIF18B, VEPH1, MUS81, ACTR3, PTBP1, ANKRD28, ABCB8, PRR29, SH3TC2, SETD6, LRWD1, NSG1, DUT, CCDC90B, RBM39, IMPDH2, TUBB8, CIAO3, FXYD5, SLC11A1, ABCF3, NDRG2, INPP5J, PSMA1, CARD8, MKNK2, ATP13A1, KDM3B, CYBA, NUBP2, FBXL6, IRF9, FBF1, MINK1, TRAF4, SLC26A6, TMEM169, TRABD, CHCHD7, PIP5KL1, MYRF, PFKL, PTGS2, KRT17, CLPP, NIT2, RRM2, APEH, RPP21, EMD, MAP2K2, INTS8, SLC17A9, ATG9A, ARHGAP30, TOP3B, AFTPH, DNASE1L3, CNPPD1, TMEM107, PPP1CA, RAVER1, COQ6, OXSM, RNF44, C8orf58, SELENOP, MAPK3, AAAS, SHMT2, PAX6, PPP4C, NFATC4, DHX37, WDR83, REXO2, METTL3, UBXN6, NAT9, LMNA, THOP1, SLC38A9, LEMD2, SYNE1, MAN2A2, SRRM1, BIRC5, NEURL4, YIPF3, RNF167, AGPAT4, PPM1M, FBXO9, GTF3C1, FAH, CIAO1, CPSF1, KATNB1, STRADA, PSMC1, CARMIL2, GSTZ1, PSMD8, UBR1, CWC15, DCDC1, NR4A2, NSD1, NR1H2, SPINT2, TREX1, USP39, FAHD2B, KRT8, CRB3, RACK1, NPRL2, PIGS, TBC1D10A, RLIG1, TCIRG1, NDRG4, APC2, ZNF276, MYBBP1A, PFDN5, FAF2, ATAT1, FCGRT, PDE4A, NAPRT, ASL, ABL2, PPME1, PYCR1, GMPPB, SPAG5, EXOSC2, LCN2, CMYA5, ZNF596, NXF1, TIAL1, ATG4D, PRRG2, RREB1, EIF3M, UBL5, ZNF789, CCDC125, PPFIA3, ING4, SCRIB, DOC2A, CPNE1, EME1, RGL3, EME2, KCNC4, ABCG4, ACAD8, MUTYH, VARS2, TANC1, CEP192, PLD3, KCNAB3, MAP4K2, GBP3, FLAD1, DNAJC11, CRBN, PHIP, PTMA, MED25, SEC31B, ROMO1, NBEAL2, PAPOLG, GALK1, HNRNPH3, NPEPPS, RELT, ZWINT, EFEMP1, ULK3, MCM10, DET1, NPEPL1, PPM1J, GALE, IFT27, ATF3, TMEM175, SDK1, GLS2, SUGP2, IFT80, EZH2, GTPBP2, COG2, TNS2, CYP4F3, ZMYM3, GTF2H4, ZNF593, PRR11, CCT8, NELFE, B4GALNT1, TPM2, SLC5A9, UPK3B, LMLN, SYNE4, IFT22, RHBDF2, HDAC1, FCSK, HAGHL, STAT5B, UNC119, SEPTIN4, VCP, PPFIBP2, EPS8L2, PITPNM1, PRAME, MAP3K6, MED17, PCSK7, RIOK3, EHMT2, NHERF4, KIF22, PDZD11, C1QTNF6, ATF4, ITGA10, RPS26, VPS33B, COL1A1, HCFC1R1, TPP1, PIH1D1, SIRT2, ARMC5, SIRT7, ASIC3, NOSIP, USHBP1, ALDH1L1, CHTOP, LRTOMT, TMUB2, CHTF18, RPS16, MPDZ, OAZ1, PYCR2, DNAJA3, SKIC2, RAN, EFEMP2, DPF2, ZNF160, APBB3, PIAS3, ASTE1, RIN1, GSDMD, PNISR, BUD23, RCCD1, KTN1, KMT5C, TRIM16, DCAF15, NDUFS7, MATR3, MXD3, TRIM41, P3H3, ALDH3A1, SNX15, SART1, WDR73, CHD6, GNAS, RNF40, ESYT1, NPIPB4, UBA5, GRIN2C, APBA3, STARD5, MRPL28, SLC2A4RG, RPL23, ARRDC2, HIRIP3, ECEL1, ARHGEF39, MGAT4B, TAMM41, MAMDC4, PCYT1A, MYO1G, BTN3A3, CDK16, TRMT2B, DDX19A, DOCK8, LYPLA2, CD247, TCF3, IFT88, R3HCC1, KLF4, BTBD3, AKT1, EML3, PLXNB3, ZNF311, FGD3, IL12A, ANKRD54, ENOSF1, MFF, PSMB4, PLSCR1, RBBP7, CERKL, MAP3K7, PML, AUP1, RBM5, MAGED1, SLC2A3, MOCS2, ASCC2, MRPL38, BICD2, DDX23, ARSA, RPLP0, TRIM27, EEIG1, SLC35A5, PTPRO, DDX17, MLKL, LAT, GTF3C2, FCHSD1, GLYR1, ST3GAL1, PLK2, DHX9, SYVN1, LAMB2, CASKIN2, TREH, BTN3A1, HSD17B4, CYB5A, HELZ2, FBRSL1, PHLDB1, CDK18, STARD3, VPS26C, HMGXB3, HK1, COMTD1, CERS4, DGKA, OXA1L, HNF1A, TDG, SGSM3, STK40, TRIM69, MMS19, CBLB, ATG16L1, PPP1R12A, PIGH, HAVCR1, COMMD4, CORO1A, FKBP2, METTL2B, KMT2D, RUFY1, KCTD19, MICAL1, SLC47A2, NLRP2, DPM2, EEF1D, PSMD12, EFNA1, GBA1, ECM1, IFT43, CHCHD5, TAF1C, GDPD3, MAP3K12, TRMT1, CEACAM19, METTL23, ADAM32, PAF1, VARS1, NPHP4, DHRS4L2, SNX16, STX10, ADGRF1, YDJC, JMJD8, MARCHF6, VPS52, TTC5, PFKM, CHKB, KIAA1217, ITSN1, TRAPPC4, RUNDC3A, OGT, SNAP23, ZBTB35, RANBP1, MLST8, GGT1, AACS, EOGT, ALG10, SLC25A37, RASGRP4, TMC6, MORF4L1, ITGA7, CFH, RASL10A, TLCD3A, CCDC9B, NDUFAF7, PGAP2, SMARCD3, ENDOV, RPS27L, BRF1, FAM219B, MVD, FBXO27, ARID5A, CCPG1, SLC33A2, AP4M1, DBN1, SF3A2, ATG13, NUCB1, FASTKD4, MOV10, ANK3, IGSF9, NAPSA, TAPBPL, RUVBL2, EPC1, LAMP1, GNB3, SYNE2, CFAP20, PADI2, EEF1A1, SEC14L1, PIK3C2B, NOL11, TRPV1, AAMP, GPS1, NOP16, ITGB1BP1, NDUFS2, GTF2F1, CLK2, GMFG, LARGE2, FARSA, POGZ, IL1B, PPP1R35, SHKBP1, NOL8, CLMN, CDK10, KCNH2, PLEKHJ1, OCEL1, ORC2, ZSCAN2, MYL6B, GDPD2, PRICKLE4, GSDMB, ZFYVE26, SPEF1, ELOB, GCA, NPHP3, CCAR2, P2RX4, KIF12, HSPA9, LFNG, REX1BD, EPHB6, SNRPE, GATD1, XPNPEP1, NARF, STARD9, ARMCX6, PGGHG, CALCOCO1, KDM2B, DCTN2, COQ8B, ZNF226, CXXC1, TMEM59L, UBXN11, PEX1, ZMYND15, ATP1A3, CENATAC, EXOSC9, PDE4C, RAD23A, GTF2H2, SARM1, MPP2, AMZ2, FSAF1, CD14, SIMC1, ZDHHC23, ABCC3, NICN1, ZCCHC8, ARHGAP32, PRR14, RRP8, CSRP1, SLC2A6, RPL9, STARD3NL, DRC12, DCAF11, FTSJ3, ANO7, HLA-B, NCAPH2, AP1G1, GPAT4, MYL6, DDX47, NOTCH4, DAZAP2, NR1H3, VPS16, BBS2, CFAP70, ZZZ3, RFX5, GRN, HEMK1, HYI, TSEN54, CAPN2, THADA, MTCH1, PLXNB2, PMFBP1, ZFP69B, WDR97, STUB1, CCDC136, CFB, EIF4G2, MTO1, TPR, TEDC2, SLC47A1, REV1, SLC9A5, POLRMT, RPL7A, OTUB1, POLR3GL, G6PC3, RMND5B, ZNF10, SHC2, EPN2, NUP62, ADGRE2, ETV2, SNX22, LGALS9, HPS4, VAMP1, SNX21, POLR2G
